Paper: PMC6783481
Source: Rummagene, which extracts columns of genes from supplementary tables. Genes are given as human symbols even where the study used another organism, and not in the table's order.

Column: 41467_2019_12543_MOESM4_ESM.xlsx-Data_S2-TF_symbol
Caption: TFs have been shown to mediate the biogenesis of eRNAs**2**  Supplementary Data 2
Genes (844): THYN1, MYNN, BATF, E2F3, FOXK2, IFI16, TGIF2, PPARA, TCF19, BPTF, ESRRA, HMBOX1, ELK1, CNBP, ATF6B, FBXO41, GCM1, EMX1, ASCL1, SP140L, NR6A1, STAT4, POU5F1B, NUFIP1, NEUROD2, SHOX, MAX, MBD1, MEIS1, REPIN1, PAX5, TFCP2L1, ARID5B, RFX2, ID4, AKNA, SETDB2, PBX3, NR2F6, VENTX, ADNP2, MKRN3, GON4L, MXD1, PRDM14, KDM5D, NPAS3, AFF1, HSF1, MESP2, MXD3, EPAS1, HELT, VSX1, OLIG1, ETV5, SNAI1, NFIA, FOXA1, EGR1, MAEL, ETS1, DEPDC1B, ARID3C, ERI2, YY2, MTA2, HMGA2, MNT, HES2, SP6, BLOC1S1, GLIS2, SOX8, HBP1, NKX6-1, GABPA, TSHZ3, BMAL2, TFAP2B, SIX2, HOXD13, BACH2, IRX4, SART1, GABPB2, RLF, PRDM16, FOXN3, PRDM4, GLI4, TRPS1, ADNP, RNF138, CDX1, ELF2, TBX18, ATMIN, PROP1, HOXC11, FOXI2, GATAD2A, MLXIP, HOXB7, POU3F3, ID2, EGR2, KLF4, TGIF2LX, SOX9, NR2F1, MIER3, N4BP3, IRF3, SALL3, HES3, RCOR1, IRX2, GRHL2, NPAS1, TBX4, PRDM10, FOXA2, SMAD3, TSHZ1, BHLHE40, POU2F1, TERB1, JARID2, PLSCR1, BARX2, ID3, HNF1A, RC3H1, TBX19, ZNF875, INSM2, KDM5C, LRRFIP1, TFEC, PRDM13, HOXC10, SCRT1, FOXN1, RBAK, PBX2, SSH2, RFX3, HIVEP1, HMGXB3, HES6, MTA3, CC2D1A, MKX, PBX1, FLI1, HEY1, TOX3, TFCP2, GMEB1, HMGB3, NFIL3, NFXL1, REST, ARID3A, NR1I2, CREBBP, GLIS3, OVOL1, IKZF2, MXI1, HOXC9, NR5A1, SUB1, TFAP2A, HINFP, HOXD8, BDP1, PAX6, PGR, GTF2IRD2B, GTF3A, LIN28B, LCORL, HOXB9, CREB3L2, RFX5, ATF3, HHEX, DNAJC1, GTF2IRD2, NFATC2, MZF1, ESX1, CEBPE, NFATC3, SP140, REL, NCOA2, PIAS2, TBX21, HMGA1, DMTF1, DPF2, DZIP1L, ATF1, FOXD4L6, DLX4, ELK3, HOXB2, RHOXF1, FOXJ1, FOXM1, TRMT1, RFX8, POGZ, NFX1, SHOX2, PRDM8, GLIS1, SP100, DBX2, ONECUT1, EVX1, RORC, ID1, CBFB, TCFL5, GATAD1, RNF166, RBPJ, PITX1, MYT1, NR2F2, PMS1, PPARG, ARNT2, RARA, RFX4, PHTF1, MEF2C, ETV7, MECOM, HOXA2, HMGB1, KLF8, BAZ1A, PIAS3, SMAD4, ESR1, HOXB5, FOXI1, ANKRD30A, PHF20, RARB, E2F1, RNF114, L3MBTL3, SOX17, TFAP4, HESX1, ETV1, TOX2, TMF1, IRX6, RCOR3, BATF3, SMAD6, FOXB2, GLI2, CREB3, RFX7, CREBL2, CTCF, GBX2, E2F7, KLF3, HEYL, PRRX2, WDHD1, SMARCA1, NKRF, BCL11A, TIGD3, AHR, NEUROG1, RERE, PITX2, EHF, WIZ, HOXC13, HIVEP2, NKX2-4, SREBF1, GPN1, MNX1, HMOX2, GTF2IRD1, USF3, GATA1, ECD, NRF1, POU4F1, UBTF, ETS2, NFAT5, SOX2, E2F2, MTA1, TEAD4, NCOA3, CIZ1, MYC, CEBPZ, TCF21, HOXD4, CARHSP1, ATF5, THAP5, PKNOX2, HOXB3, FOXN2, LZTS2, RELB, ASCL4, ARID4A, NR4A1, MLXIPL, RFX1, HOXA3, RREB1, TBX2, BLZF1, TP63, ELF1, EN2, HEY2, MEF2B, MEF2A, GRHL1, UNCX, SPIB, E4F1, TADA2B, TOP3A, SIX1, TULP2, NOBOX, ATOH8, NFATC1, FIZ1, GLI1, RUNX3, RUNX1, NFIB, TCF7L2, XBP1, E2F6, SOX21, NFIX, ETV6, MEF2D, USF1, SP4, TEAD1, ARID3B, MYBL2, NR1H4, EGR4, FOXE1, TULP1, ARGFX, NPAS4, SOX4, ESRRB, FOXD2, HOXD1, MYT1L, THAP6, MYOD1, RABGEF1, FOXO1, EIF3K, POU2F2, AHRR, KLF11, SOX15, RNF125, ALX3, TIGD4, FOXE3, EBF2, DACH2, RAD51, TFDP2, TCF12, ERG, GPBP1, CLOCK, ARID1B, NFYA, GPBP1L1, HOXB13, WT1, CAMTA2, PRDM11, MESP1, LZTS1, STAT5B, TP73, SFPQ, POU4F3, RC3H2, THAP1, DDIT3, OTX1, AFF4, PARP12, HNF4G, THAP11, RUNX2, TGIF1, PIAS4, KDM5A, KLF7, GABPB1, KLF15, ASCL2, TERF2, TAL1, HOXA9, DNAJC2, PROX1, CIC, ATOH7, BAZ2B, PPARD, PAX3, GTF2I, THRA, PAX8, MYSM1, PRDM12, IRX1, BACH1, NANOG, YY1, HOXB6, TAX1BP1, GLI3, RHOXF2B, IRF4, FOXJ3, GMEB2, PRDM1, BHLHE41, TEAD2, NFE2, FOXC1, FIGLA, IRF8, EMX2, HOXD10, IRF2, ARID2, EOMES, CREM, PLEK, PAX2, FOXL1, E2F4, RCOR2, POU3F2, NFKB1, CREB1, USF2, KLF13, UBP1, RFXANK, AEBP2, HOXD9, HNF4A, LMX1B, KLF17, BCLAF1, FOXF1, CHURC1, BCL11B, KLF6, IKZF5, RAG1, SMARCE1, POU6F1, AFF3, E2F5, MLLT10, MITF, LYAR, MGA, PHOX2A, NR1D2, JDP2, MYB, SP1, ARNT, DMRTC2, DLX5, MAZ, IKZF3, TEAD3, MBD6, BNC1, SPDEF, HES4, LHX6, IRF7, HOPX, FOXR2, SMARCC1, FOXC2, IKZF1, SMAD2, NFE2L3, CRX, OLIG2, HOXB4, LCOR, MSX2, GATAD2B, THAP10, SREBF2, STAT2, TFAM, FARSA, FOXI3, PRDM15, NHLH1, BHLHE23, SPZ1, MAFK, KLF14, NPAS2, HES1, TCF4, HOXD11, TCF3, SP2, SETBP1, DMRT3, AR, ZFTA, XPA, NEIL3, DMRTC1B, ELF3, DNAJC21, NFRKB, EP300, SMAD1, KCTD7, TOX, TAL2, PAX4, TLX2, EBF4, SPIC, NR2C2, FOXR1, RARG, ETV3, FOXD4L1, BCL6, SON, VDR, PRDM5, NR2C1, MAFA, SSH1, DMRT1, SAMD11, RBCK1, HIC2, TBX15, SOX12, OTP, TRERF1, POU5F2, MYBL1, TEF, DBX1, DMRT2, HSF5, POU6F2, YBX1, NFATC4, NCOA1, TSC22D1, TFDP3, KLF9, RORB, MAFG, TFB1M, LEF1, DACH1, PRDM9, SOX10, LBX2, HSF4, SMAD5, KLF10, ONECUT2, KDM5B, RXRA, HES5, PRDM2, NFE2L1, TNFAIP3, CHD1, ARID4B, GATA3, NR4A3, TBX22, SALL4, PURG, CENPA, TULP4, PEG3, FOXF2, DMBX1, ATF7, TCF7, STAT6, SALL1, LIN28A, DLX1, THAP2, YEATS4, E2F8, PLAGL2, ELK4, KIAA1549, IRX3, APOL2, SIX4, CREBZF, LHX9, HMGXB4, TGIF2LY, DUXA, PBRM1, IRX5, TERF1, IKZF4, HOXD3, PITX3, DHX34, NR3C2, GZF1, MYCN, HMG20B, CREB5, THAP8, PURA, HIVEP3, KLF5, HES7, TSC22D2, SATB2, TET2, TBX1, BCL6B, ELF4, TSC22D4, CPEB1, STAT3, FEZF1, NR1H2, THRB, PLAG1, HMGB2, YBX2, HSF2, TP53, CSRNP3, CHD2, HOXA1, AHCTF1, SCX, KLF16, TFDP1, FOXD4, SMAD9, FOXA3, JRKL, ATF2, SATB1, MBD4, NR2E3, SIX6, KLF12, BBX, TCF15, FOXP3, LHX4, HOXA10, PBX4, MAF1, CASZ1, RXRB, SALL2, ESRRG, FOXO3, HIF1A, THAP9, SMARCAL1, STAT1, FOXS1, SNAPC4, MTF1, TTF1, CREB3L3, HNF1B, MAF, PREB, IRF6, HMG20A, RELA, CEBPA, PLAGL1, TULP3, FOXP1, PKNOX1, NCOR2, POU5F1, ISL2, LRRFIP2, PAX9, GCM2, FOXO4, HDX, GRHL3, EBF3, NR3C1, HOXC6, ONECUT3, TADA2A, TOX4, FOXK1, NFKB2, HOXC4, ARID1A, PRRX1, TFAP2C, TLX3, PATZ1, FOXP4, CREB3L4, SNAI2, AFF2, FOXP2, DEPDC4, CTCFL, MIER1, DZIP1, CDC5L, OVOL2, DMRTB1, TUB, NFE2L2, HSFX2, SOX11, LHX1, TBX6, TBXT, ETV4, GFI1, CEBPG, PRDM6, VEZF1, CSRNP2, KHSRP, TFAP2E, SMARCC2, SETDB1, CUX2, TBX3, POGK, NME2, ELF5, L3MBTL4, SOX30, HOXA4, NCOR1, TCF7L1, NFYB, RORA, CENPT, VPS72, BMAL1, HOXB1, AIRE, FOXH1, NOTO, VSX2, MECP2, MYEF2, OSR1, ATF6, SOX13, TRAFD1, ALX1, FOXQ1, HMX3, CUX1, SSRP1, IRF9, SP3, NFIC, DLX2, BNC2, HOXC5, DLX6, MBD2, ESR2, PIAS1, BAZ2A, SMAD7, CNOT1, MEIS2, CSDE1, SIM2, PURB, MSC, FOXJ2, DEAF1, GATA2, TFE3, HOXC8, SOX6, NKX6-3, CCDC88A, SMARCA5, ARID5A, HLF

Column: 41467_2019_12543_MOESM7_ESM.xlsx-Data_S5-Target_Gene_Symbol
Caption: We further investigated the relationship between individual eRNAs and immune checkpoints (ICs, Supplementary Data **5**)  Supplementary Data 5
Genes (24): TNFRSF14, CD200, VTCN1, IDO1, HAVCR2, PDCD1, HAVCR1, CD274, LAG3, TNFSF18, ADORA2A, IL2RB, CD40, TNFRSF18, PDCD1LG2, BTLA, PVR, PLEC, LGALS3, TNFSF9, CD86, TNFRSF12A, TNFSF14, HLA-DRB1

Column: 41467_2019_12543_MOESM5_ESM.xlsx-Data_S3-Target_Gene_Symbol
Caption: and co-expression between individual eRNAs and their putative target genes (Spearman’s correlation Rs ≥ 0.**3**)  Supplementary Data 3
Genes (191): FBXW7, CRB2, NOTCH1, STK11, CTBP2, MLXIPL, SAP30, CREBBP, SMAD4, MAML2, JAG1, WNT3, HES1, WNT7A, SPRED2, DTX2, MLST8, E2F3, E2F1, PPP1CA, NFE2, MAML1, RBPJL, SHOC2, CSNK1D, WNT8A, HES4, TCF7, CCND3, NUMBL, CSNK1E, PSEN1, MLXIP, LFNG, WNT8B, RPS6KB1, RHEB, NPRL2, PIN1, RNF43, MDM2, MLX, PIK3R1, CTBP1, TEAD4, TCF7L2, WNT9B, HES5, CHD4, EIF4EBP1, TSC2, WNT10A, EGFL7, MXD3, WNT5B, ADAM17, MYC, ACVR1B, STK3, TP53, CUL3, PTPN14, WNT3A, PPP2R1A, PIK3R2, WNT7B, DKK4, MTOR, CNTN6, AKT3, ACVR1, DTX3, CDKN2A, DTX1, ATM, TEAD3, WNT11, FAT2, TAOK2, DCHS2, RFNG, RICTOR, NUMB, SCRIB, SPRED3, AKT2, HIPK2, PDK1, WNT4, RNF4, LIMD1, KDM5A, TGFBR1, PTPN1, MNT, TH, JAK2, DLL1, AXIN2, NPRL3, FZD9, KEAP1, MGA, PTEN, SPRED1, MAPKAP1, CDK6, CCND2, MXD4, SMAD2, PSENEN, CUL1, CHEK2, DKK2, EP300, RPS6, TAOK3, RPS6KA3, APH1A, STK4, MAX, ITCH, SKP1, HEYL, MDM4, RBPJ, LATS1, LLGL1, TEAD1, JAG2, MYCN, CDKN2B, RPTOR, CCNE1, APH1B, NRARP, PIK3CA, HDAC2, PIK3R3, PEA15, CCND1, MXD1, ARRDC1, DLK1, WWC1, LLGL2, APC, KSR1, DTX4, DLL3, DLL4, IRS2, NCSTN, SPEN, AKT1S1, NFE2L2, RBX1, DEPDC5, RB1, AXIN1, YAP1, DTX3L, KSR2, NCOR1, CDKN2C, INPP4B, WNT9A, DKK1, KAT2B, EGF, WNT6, NOTCH4, AKT1, TGFBR2, MAML3, WNT2, TSC1, CDKN1B, PSEN2, ADAM10, HEY1, THBS2, MFNG, CRB3, DNER, TAOK1, DCHS1, NF2, NOTCH2, HDAC1, DAB2IP

Column: 41467_2019_12543_MOESM6_ESM.xlsx-Data_S4-Target_Gene_Symbol
Caption: (distance ≤ 1MB, Spearman’s correlation Rs ≥ 0.3 and FDR < 0.05, Supplementary Data **4**)  Supplementary Data 4
Genes (107): RUNX1, MTOR, BRD2, FBXW7, MCL1, AKT1, RB1, PTEN, GNAQ, EZH2, EPHA3, FLCN, ATR, CCND2, CCND3, NFKBIA, MEN1, ERG, HRAS, ETV6, ROS1, RHEB, DDR2, MDM2, TP53, CDH1, WT1, MYC, JAK2, ETV4, BRD3, CDK6, BRD4, CDKN1B, FGFR2, CCND1, SMARCB1, BRCA2, NF2, RSPO2, PDGFRB, SMARCA4, AKT2, PDGFRA, ERBB4, SMO, BCL2, PTCH1, NRAS, ESR1, SMAD4, CRKL, EGFR, RET, NKX2-1, NOTCH1, CDKN2B, TET2, KIT, MSH2, BRCA1, CDKN2A, EWSR1, ABL1, MAPK3, CREBBP, XPO1, NTRK3, ERBB3, MSH6, ARAF, AKT3, PIK3R1, NOTCH2, ASXL1, FGFR3, SYK, MPL, TSC2, KRAS, RAB35, NF1, TSC1, MAPK1, RAF1, ERBB2, MET, FGFR1, MDM4, RNF43, CTNNB1, ATM, SMAD2, APC, ETV5, JAK3, TMPRSS2, GNAS, ZNRF3, PIK3CA, CCNE1, CEBPA, RARA, MAP3K1, STK11, CDK12, ERCC2
